Source: Rummagene, which extracts columns of genes from supplementary tables. Genes are given as human symbols even where the study used another organism, and not in the table's order.

Genes (41): RND1 TRHDE ACTG2 GADD45G AKR1B10 JUNB NR4A1 MEP1B CYP7A1 CCN1 FADS2 EEF1A2 LGALS4 PEG10 NR4A2 P4HA1 ME1 CXCL9 APOLD1 PPP1R15A IER3 GINS2 ZFP36 GADD45B FMO1 EGR1 FABP4 PHLDA1 SLITRK3 RASD1 IL6 IGFBP1 FOSB SOCS2 SIK1 ADAMTS1 IGFBP2 FOS EPHA2 TMEM154 MYC
Column: Table_2.docx-0-Gene_symbol
Caption: differentially expressed between NASH and healthy controls: 14 up-regulated and 27 down-regulated (Figure 1C, **Supplemental Table 2**)  Click here for additional data file

Genes (61): IL33R EMP1 SOCS3 KLF6 TGFB3 SOCS1 EGR1 FAM107A PTX3 P4HA1 KIAA0040 JUNB IGFBP2 PHLDA1 OSMR SERPINE1 JUN SPSB1 EPHA2 SLITRK3 CCN1 IL6 CRISPLD2 GADD45G CCL2 ACTG2 NR4A2 RRS1 PPP1R15A THBS1 DBP NCAM2 IER3 IGFBP1 FOSB SLC7A1 NAGS PTGS2 CYP7A1 FILIP1L APOLD1 PNRC1 RNF43 FOS NR4A1 HBEGF FOSL2 PIM1 CCL20 TNFRSF12A ADAMTS1 RASD1 SOCS2 THBD RAPGEFL1 FOSL1 ARL14 PEG10 RND1 MYC CRYAA
Column: Table_1.docx-0-Gene_symbol
Caption: differentially expressed between steatosis and healthy controls: 10 up-regulated and 53 down-regulated (Figure 1B, **Supplemental Table 1**)  Click here for additional data file

Genes (7): PEG10 IGFBP1 SOCS2 FOS IGFBP2 P4HA1 EGR1
Column: Table_5.docx-0-Gene_symbol
Caption: the discovery cohort, which consisted of 18 proteins that interacted highly with other proteins (**Supplemental Table 5**)  Click here for additional data file

Genes (8): EGR1 SOCS2 P4HA1 EPHA2 FOS SLITRK3 IGFBP1 IGFBP2
Column: Table_4.docx-0-P-value_2
Caption: by integrated multichip analysis also exhibited significant differential expression and an identical expression trend (**Supplemental Table 4**)  Click here for additional data file

Genes (10): SLITRK3 IGFBP2 IL6 GADD45G PEG10 FOS CYP7A1 MYC JUNB FOSB
Column: fendo-11-601745.nxml--Gene_symbol
Caption: expressed between NASH and healthy controls: 14 up-regulated and 27 down-regulated (Figure 1C, Supplemental **Table 2**)  Top 10 aberrantly expressed DEGs in NASHCYP7A1PEG10FOSBFOSIL6GADD45GMYCSLITRK3JUNBIGFBP2

Genes (26): IGFBP1 SLITRK3 NR4A1 PPP1R15A JUNB IL6 IER3 EGR1 IGFBP2 APOLD1 RASD1 RND1 EPHA2 ACTG2 ADAMTS1 GADD45G CYP7A1 MYC PHLDA1 CCN1 FOSB PEG10 P4HA1 SOCS2 NR4A2 FOS
Column: Table_3.docx-0-Gene_symbol
Caption: found to be common to both analyses: 2 up-regulated and 24 down-regulated (Figure 1D, **Supplemental Table 3**)  Click here for additional data file

Paper: PMC7726207
